Paper: PMC8403374
Gene lists read by software from the paper's tables and supplementary files (Rummagene). Names were converted to human gene symbols, whatever the organism studied; row order is not kept.

Column: 13068_2021_2021_MOESM1_ESM.docx-1-Strain
Caption: Before the integration of inhibitor tolerance genes commenced, a partial FPS**1**  Additional file 1: Gene target improvements to transformants in literature and in the current study. The gene products, functions and reported strain improvements attributed to overexpression of various gene targets or the deletion of the FPS1 gene as found in the literature (Table S1), the fermentation parameters and % inhibitor conversion of partial FPS1 deletion transformants in 2% SC-X media supplemented with 65% v/v sugarcane hydrolysate at 168 h (Table S2). The statistical analysis of partial FPS1 transformants using ANOVA and T-test, with p < 0.05 as statistically significant were also included (Table S3). The data for the gene copy numbers determined via qPCR are included (Table S4). Also included are the in vivo detoxification phenotypes exhibited by the final TFA7, AP1 and TP1 transformants as mg L−1 h in various detoxification enzyme assays (Table S5)
Genes (6): C3, C6, C4A, C5, C7, C2
